Gene lists read by software from the paper's tables and supplementary files (Rummagene). Names were converted to human gene symbols, whatever the organism studied; row order is not kept.

Genes (5): C4B UCK2 AR TH F2
Column: v1.xml-Table_2-Country

Paper: PMC12358811
